Source: Rummagene, which extracts columns of genes from supplementary tables. Genes are given as human symbols even where the study used another organism, and not in the table's order.

Genes (5): TOP2A AKR1B10 GPC3 MDK MUC13
Column: 12885_2024_12594_MOESM2_ESM.docx-0-Gene_Name

Genes (5): FYN FCGR3A MAP2K1 KLRD1 FCGR3B
Column: 12885_2024_12594_MOESM2_ESM.docx-3-mRNA

Paper: PMC11238365
